Paper: PMC10285385
Source: Rummagene, which extracts columns of genes from supplementary tables. Genes are given as human symbols even where the study used another organism, and not in the table's order.

Column: fphar-14-1205624.pdf-9-MFDS
Genes (5): UGT1A1, CYP2C8, DPYD, TPMT, CYP3A4

Column: fphar-14-1205624.pdf-9-PMDA
Genes (5): RET, JAK2, NUDT15, DPYD, UGT1A1
